Paper: PMC9464399 (part 2 of 5)
Gene lists read by software from the paper's tables and supplementary files (Rummagene). Names were converted to human gene symbols, whatever the organism studied; row order is not kept.

Column: 12872_2022_2841_MOESM3_ESM.xlsx-all_genes-7_d_vs_sham_down; 12872_2022_2841_MOESM3_ESM.xlsx-IA_7d_vs_sham_down-symbol
Genes (2331): A4GALT, AAK1, AAMDC, AANAT, AARS2, AASS, ABCA2, ABCA8, ABCA9, ABCC12, ABCF3, ABCG4, ABHD11, ABHD18, ABHD4, ABLIM1, ABLIM2, ABLIM3, ABRA, ABTB2, ACAA1, ACAA2, ACACB, ACAD10, ACAD11, ACAD8, ACADL, ACADM, ACADS, ACADSB, ACADVL, ACER2, ACKR2, ACKR3, ACO2, ACOT11, ACOT13, ACOT2, ACOX2, ACP6, ACSBG1, ACSBG2, ACSL1, ACSL6, ACSM3, ACSM5, ACSS1, ACSS2, ACSS3, ACTA1, ACTC1, ACTN2, ACTR3B, ACYP2, ADAMTS7, ADAMTSL5, ADCK5, ADCY10, ADCY5, ADCY6, ADCYAP1R1, ADGRA3, ADGRD1, ADGRG1, ADGRL3, ADGRV1, ADHFE1, ADIPOQ, ADORA1, ADRA1A, ADRA1B, ADRA2B, ADRB1, ADSS1, AFDN, AFG3L2, AGBL5, AGFG2, AGMAT, AGPAT2, AGRP, AGTPBP1, AHNAK, AHSP, AIF1L, AIFM1, AIFM2, AIG1, AIRE, AK1, AK3, AK4, AKAP1, AKAP6, AKR1C1, AKTIP, ALAD, ALAS1, ALDH1L1, ALDH3A1, ALDH4A1, ALDH5A1, ALDH6A1, ALDOA, ALDOC, ALK, ALKBH7, ALPK2, ALPL, ALS2CL, AMIGO1, AMIGO2, AMN1, AMPH, AMT, AMY2B, AMZ2, ANAPC11, ANAPC16, ANGPTL5, ANK1, ANK2, ANK3, ANKMY2, ANKRD23, ANKRD33B, ANKRD40, ANO1, ANO7, ANTKMT, ANXA11, AOPEP, AOX1, APBB1, APCDD1, APOBEC2, APOD, APOLD1, APOM, APOO, APOOL, APP, APRT, AQP3, AQP7, AR, ARAF, ARHGAP40, ARHGAP44, ARHGDIG, ARHGEF15, ARHGEF26, ARHGEF9, ARIH2, ARL2, ARL6IP4, ARMCX1, ARSG, ART1, ART3, ART5, AS3MT, ASB10, ASB12, ASB14, ASB15, ASB16, ASB2, ASB4, ASB5, ASB8, ASB9, ATF3, ATG4D, ATG9A, ATP1A3, ATP1A4, ATP1B1, ATP23, ATP2A2, ATP2B3, ATP4B, ATP5F1A, ATP5F1B, ATP5F1C, ATP5IF1, ATP5MC1, ATP5MC2, ATP5ME, ATP5MG, ATP5MJ, ATP5PF, ATP6V1E1, ATP7B, ATP8A2, ATP9A, ATPAF2, ATRNL1, AUH, AURKAIP1, AVPR2, B4GALNT3, B4GAT1, BABAM2, BACH2, BAD, BAG3, BATF2, BCAM, BCAN, BCAR3, BCAS1, BCAT2, BCHE, BCKDHB, BCKDK, BCL11A, BCL2L13, BCL7A, BCL7B, BCO2, BDH1, BDNF, BEND5, BEND7, BEX1, BEX2, BEX3, BEX4, BMP7, BNIP3, BOD1, BOLA1, BOLA3, BPNT1, BRI3, BSG, BZW2, C1QBP, C5, CA14, CA2, CA8, CAB39L, CABLES2, CACNA1C, CACNA1G, CACNA2D2, CACNA2D3, CACNB2, CADM2, CADM4, CADPS, CALCOCO1, CALCOCO2, CALML6, CAMK2A, CAMK2B, CAMK2D, CAMTA1, CAND2, CAP2, CAPRIN2, CARNS1, CARS2, CASKIN2, CASQ1, CASQ2, CAST, CASZ1, CAV3, CBR3, CBX7, CBY1, CCDC106, CCDC124, CCDC136, CCDC141, CCDC181, CCDC197, CCDC69, CCDC85A, CCDC89, CCL13, CCM2L, CCNB1IP1, CCND2, CCNJL, CCSER2, CD164L2, CD1D, CD209, CD300LG, CD320, CD38, CD79B, CD82, CD99L2, CDADC1, CDC34, CDC42EP4, CDH13, CDH2, CDH22, CDH4, CDIP1, CDIPT, CDK16, CDK18, CDK2AP2, CDKN1C, CDKN2D, CDNF, CEBPZOS, CELSR1, CENPV, CEP63, CEP85, CERS4, CES5A, CFAP20, CFAP410, CFHR5, CFL2, CGA, CHCHD10, CHCHD2, CHCHD3, CHCHD6, CHCHD7, CHGB, CHL1, CHMP4C, CHMP7, CHN1, CHPT1, CHRM2, CHRNA1, CHRNA10, CHST9, CIAO2B, CIAPIN1, CIART, CIB2, CIDEA, CIDEC, CIMAP3, CIMIP2C, CINP, CIPC, CISH, CITED2, CKB, CKM, CKMT2, CLCN4, CLDN10, CLEC3B, CLEC4G, CLGN, CLIC5, CLIP4, CLPP, CLSTN2, CLTB, CLU, CLUH, CLYBL, CMC1, CMSS1, CMTM8, CMYA5, CNBP, CNIH3, CNNM4, CNTFR, CNTN1, CNTN2, COA1, COA3, COA4, COA6, COBL, COL11A2, COL20A1, COL28A1, COL4A3, COL4A5, COL6A6, COL9A1, COL9A3, COLGALT2, COMMD1, COMMD7, COMTD1, COPRS, COPS5, COPS6, COQ10A, COQ3, COQ4, COQ5, COQ6, COQ8A, COQ9, CORIN, CORO6, COX10, COX14, COX17, COX18, COX19, COX20, COX4I1, COX4I2, COX5A, COX6A2, COX6B1, COX7A1, COX7A2L, COX7B, COXFA4, CPAMD8, CPEB3, CPLX1, CPN2, CPNE6, CPT1B, CPT2, CPTP, CRACR2B, CRADD, CRAT, CRB1, CRHR2, CRIP2, CRISPLD1, CROT, CRY2, CRYAA, CRYAB, CRYL1, CRYM, CRYZ, CS, CSDC2, CSMD1, CSRP2, CSRP3, CST3, CST5, CTF1, CTNNA1, CTNNA3, CTSF, CUEDC2, CUL4A, CUL5, CWC15, CX3CL1, CXXC5, CYB561, CYC1, CYCS, CYSTM1, D2HGDH, DAB2IP, DACT2, DAG1, DAND5, DAP3, DAPK2, DAXX, DBNDD2, DCAF11, DCAF6, DCAF8, DCTN3, DCTN6, DCXR, DDN, DDO, DDT, DDX1, DDX24, DECR1, DECR2, DEFB1, DELE1, DENND5B, DES, DEXI, DGAT2, DGCR6, DGLUCY, DHCR24, DHPS, DHRS11, DHRS3, DHRS4L2, DHRS7C, DHX32, DIP2C, DIPK1B, DIPK1C, DIRAS1, DISP1, DKK3, DLAT, DLC1, DLD, DLK1, DLST, DMAC2, DMAC2L, DMPK, DMTN, DNAAF3, DNAH11, DNAJA3, DNAJA4, DNAJB2, DNAJB5, DNAJB6, DNAJC11, DNAJC19, DNAJC27, DNAJC30, DNAJC4, DNASE1L3, DNLZ, DNPEP, DOCK3, DOK5, DOK7, DONSON, DPCD, DPF3, DRC3, DRC4, DRC5, DSC1, DSC2, DSG2, DSP, DTNA, DTNBP1, DTX3, DUSP1, DUSP15, DUSP22, DUSP26, DUSP28, DUSP8, DVL1, DYNC1I1, DYNLL2, DYNLRB2, DYRK1B, DYRK3, ECH1, ECHDC2, ECHDC3, ECHS1, ECI1, ECI2, ECSIT, ECT2L, EDA, EDARADD, EEF1A2, EEPD1, EFCAB7, EFHD1, EFNA5, EGFL7, EGFLAM, EGLN3, EHD4, EHHADH, EIF1, EIF1B, EIF2B3, EIF3G, EIF4A2, EIF4E3, EIF4EBP1, ELMOD3, ELOB, ELP1, EMC4, EMC6, EMC9, EMILIN3, EML2, EMP2, EMX1, ENDOG, ENO3, ENOX1, ENPP5, ENTPD2, ENTPD6, ENTREP1, EPB41L4B, EPDR1, EPHA7, EPHX1, EPHX2, EPM2A, EPM2AIP1, EPN1, EPN2, EPS8L3, EQTN, ERBB2, ERBB4, ERI3, ERICH5, ERVMER34-1, ESPNL, ESRRA, ESRRB, ESRRG, ETFA, ETFB, ETFDH, ETFRF1, EVA1C, EXD3, EXOG, EXOSC5, EXTL1, EYA1, EZH1, F10, F3, FA2H, FABP4, FAF1, FAM107A, FAM110B, FAM124A, FAM131A, FAM131C, FAM149A, FAM162A, FAM167A, FAM169A, FAM174A, FAM216A, FAM221A, FAM222A, FAM229B, FAM241B, FAM47E, FAM50B, FAM76A, FAM81A, FAM81B, FANCE, FANCL, FARS2, FARSB, FASTK, FASTKD4, FASTKD5, FAT3, FAXDC2, FBLN1, FBLN5, FBRSL1, FBXL15, FBXL16, FBXO15, FBXO27, FBXO3, FBXO31, FBXO32, FBXO40, FBXO9, FBXW5, FDFT1, FECH, FER1L6, FGF1, FGF11, FGF12, FGF16, FGF5, FGFR3, FH, FHIP1A, FHIT, FHL1, FHL2, FHOD3, FIS1, FITM1, FITM2, FIZ1, FKBP4, FKRP, FLACC1, FLII, FLNC, FLOT1, FLT1, FLYWCH2, FMO2, FN3K, FNDC5, FOSB, FOXD3, FOXO4, FOXRED1, FPGT, FRAS1, FRMD3, FRMD5, FRMPD1, FRMPD2, FRMPD4, FRY, FRZB, FSD2, FSIP1, FUNDC1, FUS, FXN, FXR2, FXYD1, FXYD6, FYB2, FYCO1, FZD5, G0S2, GABARAPL1, GABARAPL2, GADD45G, GADD45GIP1, GAL3ST1, GAL3ST3, GALNT17, GAMT, GAPDH, GAS6, GASK1A, GATA2, GATA4, GATA6, GATB, GATD3, GATM, GBA2, GCAT, GCDH, GCK, GCNT2, GCNT4, GCSH, GDE1, GDPGP1, GEMIN5, GFM1, GFM2, GFPT2, GFRA1, GFRA2, GHITM, GHRL, GIPC1, GJA3, GLRB, GLRX5, GMPR, GNG7, GNMT, GNPAT, GOLGA7B, GOT1, GOT2, GPAM, GPAT3, GPC3, GPCPD1, GPD1L, GPER1, GPI, GPIHBP1, GPKOW, GPM6B, GPR137, GPR150, GPR27, GPR37, GPR61, GPRASP3, GPRC5C, GPS1, GPT, GPT2, GRAMD2B, GRB14, GREB1, GREB1L, GRHPR, GRIK3, GRIN2A, GRIN2C, GRIP2, GRPEL1, GRSF1, GRTP1, GSN, GSR, GSTK1, GSTM2, GSTM3, GSTO1, GSTO2, GSTT1, GSTT2B, GTF3C5, GUCD1, GUCY2C, GYG1, GYS1, H3C4, HACD1, HACL2, HADH, HADHA, HADHB, HAGH, HAGHL, HAND1, HAND2, HARS2, HAX1, HBA1, HCCS, HCN2, HCN4, HDAC11, HDHD2, HDHD3, HDHD5, HEATR4, HEBP2, HES1, HEXIM2, HHIP, HIBADH, HIBCH, HIF3A, HIGD1A, HIGD1B, HIGD2A, HIKESHI, HINT2, HJV, HLF, HMBS, HMCES, HMCN2, HMGCL, HMGN3, HOMER1, HOMER2, HP, HPN, HRAS, HRH2, HSD17B10, HSD17B8, HSDL2, HSP90AB1, HSPA12A, HSPA12B, HSPA9, HSPB2, HSPB3, HSPB6, HSPB7, HSPB8, HSPBP1, HTR5A, HTRA3, HYAL1, HYAL3, HYKK, HYPK, IAH1, IBA57, ICA1, ICAM4, ICAM5, ID1, IDH2, IDH3A, IDH3B, IDH3G, IFIT3, IFRD2, IFT43, IGFALS, IGFBP5, IGFBP6, IGSF1, IGSF10, IGSF8, IGSF9B, IL11RA, IL20RA, IL20RB, IL27, IMMP1L, IMMP2L, IMMT, IMP3, IMP4, IMPA2, INCA1, INHBC, INO80C, INPP5A, INPP5J, INSC, INSR, INSYN1, IPO13, IPPK, IRF2BP1, IRS1, IRS2, IRX2, IRX3, IRX4, IRX5, IRX6, ISCA1, ISCA2, ISCU, ISM1, ISOC1, ISYNA1, ITGA10, ITGA7, ITGB1BP1, ITGB1BP2, ITIH1, ITIH4, ITLN1, ITM2A, ITPRIP, IVNS1ABP, JAM2, JMJD6, JPH1, JPH2, JTB, JUP, KALRN, KANK1, KANK2, KAT7, KAT8, KBTBD13, KBTBD4, KCNA4, KCNA5, KCND3, KCNH2, KCNH6, KCNIP2, KCNJ12, KCNJ16, KCNJ2, KCNJ3, KCNJ4, KCNJ5, KCNMB2, KCNN2, KCNQ1, KCNT1, KCTD14, KCTD8, KGD4, KHDC1, KHDRBS3, KIAA0319L, KIAA1191, KIF13A, KIF1A, KIF1C, KIF21A, KIF25, KIRREL2, KLC2, KLC4, KLF15, KLF17, KLF2, KLF4, KLF9, KLHDC2, KLHDC3, KLHDC9, KLHL13, KLHL21, KLHL30, KLHL31, KLHL34, KLHL38, KLHL40, KLHL41, KLHL7, KNSTRN, KPTN, KREMEN1, KRT27, KY, L1CAM, L2HGDH, L3MBTL4, LACTB2, LAD1, LAMA2, LAMA5, LAMB2, LAMB3, LAMTOR1, LAMTOR5, LAPTM4B, LARGE1, LARP4B, LARP6, LBH, LCLAT1, LCMT1, LDAF1, LDB3, LDHD, LENG1, LGI3, LGI4, LGR6, LIAS, LIMCH1, LIMS2, LIN52, LIN7B, LINGO4, LIPE, LMAN2L, LMO1, LMO7, LMOD2, LMTK2, LNP1, LNX1, LONP1, LONRF2, LPCAT4, LPIN1, LPL, LRATD1, LRIG1, LRP2BP, LRP3, LRP4, LRRC10, LRRC14B, LRRC2, LRRC20, LRRC24, LRRC26, LRRC36, LRRC39, LRRC3B, LRRC4, LRRC47, LRRC49, LRRC4B, LRRC7, LRRFIP2, LRRN4CL, LRRTM1, LRSAM1, LSM10, LSMEM2, LSR, LTBP4, LVRN, LYNX1, LYRM1, LYRM9, LYSMD1, LYSMD4, LZTS3, MACROD1, MACROD2, MACROH2A2, MAD2L1BP, MAF1, MAFK, MAGIX, MAIP1, MAL, MAL2, MALRD1, MALSU1, MAMDC2, MAOB, MAP1LC3A, MAP1LC3B, MAP3K5, MAP3K6, MAP6D1, MAP7D1, MAPDA, MAPK4, MAPKAPK2, MAPKAPK3, MAPRE3, MAPT, MARCHF3, MARCHF9, MARK1, MASP1, MAST2, MATCAP2, MB, MBD3, MCAT, MCC, MCCC1, MCCC2, MCF2L, MCRIP2, MCUR1, MDH1, MDH2, ME2, ME3, MECR, MED21, MED24, MED27, MED29, MED31, MED9, MEF2D, MEI4, METAP1D, METTL15, METTL22, MFF, MFN2, MFRP, MGARP, MGAT4C, MGAT5B, MGLL, MGST2, MGST3, MIB2, MIEF2, MIGA2, MIMS1, MINDY4, MIPEP, MIPOL1, MITF, MIX23, MKNK2, MLF1, MLIP, MLST8, MLX, MLXIPL, MMAB, MMACHC, MMEL1, MMP27, MMUT, MOAP1, MOCS1, MOXD1, MPC1, MPC2, MPI, MPP2, MPP7, MPPED2, MPST, MPZ, MREG, MRFAP1, MRFAP1L1, MROH7, MROH8, MRPL11, MRPL15, MRPL2, MRPL20, MRPL21, MRPL22, MRPL23, MRPL24, MRPL32, MRPL33, MRPL34, MRPL35, MRPL36, MRPL37, MRPL38, MRPL4, MRPL40, MRPL41, MRPL43, MRPL44, MRPL45, MRPL46, MRPL48, MRPL51, MRPL52, MRPL53, MRPL54, MRPL58, MRPS11, MRPS12, MRPS14, MRPS15, MRPS16, MRPS18A, MRPS18B, MRPS2, MRPS21, MRPS22, MRPS23, MRPS25, MRPS26, MRPS27, MRPS28, MRPS30, MRPS31, MRPS33, MRPS34, MRPS35, MRPS5, MRPS7, MRPS9, MRRF, MRS2, MS4A8, MSI1, MSI2, MSRB2, MSRB3, MT1X, MTCP1, MTFR1L, MTG2, MTMR14, MTO1, MTUS1, MTUS2, MTX2, MUL1, MXI1, MYADML2, MYBPC3, MYCN, MYEF2, MYH11, MYH14, MYH6, MYH7B, MYL12B, MYL3, MYL6B, MYL7, MYL9, MYLK4, MYO16, MYO18A, MYO18B, MYOC, MYOCD, MYOM1, MYOM2, MYOM3, MYOZ1, MYOZ2, MYPN, MYPOP, MYRIP, MYZAP, MZT2B, NAA80, NACAD, NALF2, NAP1L2, NARF, NARS2, NAXE, NBEA, NCDN, NCEH1, NDNF, NDOR1, NDRG2, NDRG4, NDUFA1, NDUFA10, NDUFA11, NDUFA12, NDUFA13, NDUFA2, NDUFA5, NDUFA6, NDUFA8, NDUFA9, NDUFAB1, NDUFAF1, NDUFAF2, NDUFAF3, NDUFAF4, NDUFAF5, NDUFAF6, NDUFAF8, NDUFB1, NDUFB10, NDUFB11, NDUFB2, NDUFB4, NDUFB5, NDUFB7, NDUFB8, NDUFB9, NDUFS1, NDUFS2, NDUFS3, NDUFS4, NDUFS6, NDUFS7, NDUFS8, NDUFV1, NDUFV2, NDUFV3, NEBL, NECAB2, NEDD4L, NEIL1, NEK10, NELL1, NELL2, NENF, NEURL1, NEURL2, NEURL4, NFE2L1, NFIL3, NFS1, NFU1, NFYC, NHERF2, NHSL1, NIBAN1, NIM1K, NIPSNAP2, NKAPL, NKD2, NKIRAS1, NKIRAS2, NKX2-5, NLRX1, NME5, NMNAT2, NMRK2, NNT, NOAZFP, NOL3, NOL7, NOP16, NOP9, NOS1AP, NOS3, NOSTRIN, NOX3, NPR2, NQO1, NR0B2, NR1D1, NR3C2, NR4A1, NR4A3, NRAP, NRN1, NRTN, NRXN1, NSDHL, NSMCE1, NT5C1A, NT5M, NTAQ1, NTN1, NTN4, NTPCR, NTRK3, NUBP1, NUBPL, NUDT13, NUDT16, NUDT17, NUDT6, NUDT7, NUDT8, NUP62CL, OAZ2, OBSCN, OBSL1, ODC1, OGDH, OGDHL, OGFOD2, OPA3, OPN4, OSBP2, OSBPL10, OSBPL1A, OSBPL5, OSBPL6, OSCP1, OSGIN1, OTOF, OTUB1, OTUD1, OXA1L, OXCT1, OXLD1, OXNAD1, OXSM, P2RY2, P4HTM, PABPC4, PACRG, PACSIN3, PAIP2B, PAK6, PALM, PAM, PAMR1, PANK1, PANK4, PAQR9, PARK7, PARM1, PARVB, PASK, PATJ, PAX8, PC, PCARE, PCBD1, PCBP2, PCBP4, PCCA, PCCB, PCDH7, PCGF1, PCMT1, PCMTD2, PCP4L1, PCSK1N, PCYT2, PDE1A, PDE1C, PDE7A, PDE9A, PDHA1, PDHB, PDHX, PDIA2, PDK1, PDK2, PDK3, PDLIM1, PDLIM5, PDP1, PDSS2, PDZD2, PDZD4, PDZK1, PDZRN3, PEBP1, PEBP4, PEF1, PER2, PER3, PERM1, PERP, PET100, PEX11A, PEX12, PEX7, PFDN1, PFDN6, PFKFB2, PFKM, PGAM2, PGAP3, PGAP4, PGBD5, PGM5, PGP, PGPEP1L, PHACTR1, PHACTR3, PHB1, PHB2, PHF1, PHKA1, PHKA2, PHKG1, PHKG2, PHLPP1, PHOSPHO1, PHPT1, PHYH, PHYHD1, PHYHIPL, PICK1, PIM3, PIN1, PINK1, PIP5K1B, PIPOX, PIR, PITPNM1, PITPNM2, PITRM1, PIWIL2, PKD2L2, PKIG, PKM, PKN3, PKP2, PLA2G2A, PLA2G5, PLAAT1, PLAAT3, PLBD1, PLCB4, PLCD3, PLCL1, PLD1, PLEC, PLEKHA7, PLEKHB1, PLEKHG7, PLEKHH1, PLEKHJ1, PLGRKT, PLIN1, PLIN5, PLK5, PLLP, PLPP3, PLPP7, PLXDC1, PLXNA4, PLXNB1, PLXNB3, PM20D1, PMP22, PMPCA, PMPCB, PNCK, PNMA3, PNPLA2, PNPLA4, PODN, PODXL, POLD2, POLDIP2, POLG2, POLR2F, POLR2I, POLR3GL, POLR3K, POLRMT, POMC, POMGNT1, POP5, POPDC1, POPDC2, POPDC3, POU6F1, PPA2, PPARA, PPARGC1A, PPDPF, PPFIA4, PPFIBP1, PPIF, PPIP5K1, PPL, PPM1K, PPOX, PPP1R12B, PPP1R13B, PPP1R13L, PPP1R14C, PPP1R15A, PPP1R1A, PPP1R1B, PPP1R1C, PPP1R26, PPP1R3A, PPP1R3B, PPP1R3C, PPP1R3E, PPP1R3F, PPP1R7, PPP1R9A, PPP2R2D, PPP2R3A, PPP3CC, PPP5C, PPTC7, PRDM11, PRDM16, PRDX2, PRDX3, PRDX5, PRELP, PREP, PRIM2, PRKAA2, PRKACA, PRKAG1, PRKAG2, PRKAR1A, PRKAR1B, PRKN, PRKRA, PRMT1, PRMT2, PRMT5, PRMT7, PRNP, PROB1, PRODH, PROM2, PROSER2, PROX1, PRPF40B, PRPH, PRPS1, PRR16, PRRG3, PRRT1, PRSS22, PRSS56, PRXL2A, PSMB6, PSMC3, PSMC5, PSME4, PSMF1, PSMG2, PSMG4, PSTK, PTCD2, PTCD3, PTDSS1, PTGDS, PTGES2, PTGR3, PTH2, PTHLH, PTP4A3, PTPA, PTPN3, PTPRM, PTPRU, PTS, PXDNL, PXMP2, PYGM, PYURF, QDPR, QPRT, QRSL1, QTGAL, R3HCC1, RAB17, RAB20, RAB26, RAB33A, RAB3D, RAB3IP, RAB9B, RAD21L1, RAD23A, RAF1, RAI2, RALGPS1, RAMP1, RAMP3, RANGRF, RAP1GAP2, RAPGEF3, RAPGEFL1, RASD1, RASGEF1C, RASGRP2, RASL10B, RASSF3, RASSF4, RAVER2, RBBP7, RBFOX1, RBM20, RBM24, RBM38, RBP4, RBPMS, RBPMS2, RCAN2, RCC1L, RCCD1, RCOR2, RD3L, REEP6, REP15, RERE, RET, RETREG1, RETSAT, RGCC, RGMA, RGN, RGS11, RGS12, RGS6, RGS9BP, RHBDD2, RHOD, RHOT1, RIBC1, RIC3, RILP, RILPL1, RIMKLA, RIPK4, RMDN1, RMND5B, RNASE1, RNASEH2C, RND2, RNF10, RNF115, RNF167, RNF180, RNF207, RNF208, RNF223, RNF43, RNF5, RNLS, ROBO3, ROGDI, ROPN1B, ROR1, RORC, RPAIN, RPL3L, RPP25L, RPRML, RPS2, RPS6KL1, RRAD, RRAGB, RRAGD, RSAD1, RSPH9, RTL8B, RTN4IP1, RXRG, RYR2, S100B, SAMM50, SARDH, SARS2, SAT2, SBK1, SBK2, SBK3, SCAND1, SCARA5, SCD5, SCHIP1, SCLY, SCMH1, SCML2, SCN5A, SCNN1B, SCOC, SCTR, SDC4, SDHA, SDHAF1, SDHAF3, SDHB, SDHD, SDR39U1, SDR42E1, SEC31B, SEC61A2, SELENBP1, SELENOO, SEMA3B, SEMA5A, SEPTIN12, SERF2, SERINC2, SERPINA5, SERPINB6, SETD6, SETD9, SFXN4, SGCA, SGCD, SGCG, SGPP2, SGSM1, SGTA, SH3BGR, SH3GL2, SH3RF2, SHB, SHC2, SHF, SHISA4, SHISA6, SHISA7, SIAE, SIK1, SIK3, SIPA1L2, SIRT2, SIRT3, SIRT4, SIRT5, SIVA1, SLC10A6, SLC12A7, SLC16A1, SLC16A11, SLC16A7, SLC17A7, SLC19A2, SLC1A1, SLC20A2, SLC22A3, SLC22A5, SLC25A10, SLC25A11, SLC25A12, SLC25A18, SLC25A20, SLC25A23, SLC25A26, SLC25A28, SLC25A3, SLC25A30, SLC25A33, SLC25A34, SLC25A4, SLC25A42, SLC26A9, SLC27A1, SLC27A6, SLC29A2, SLC2A1, SLC2A12, SLC2A4, SLC2A4RG, SLC30A3, SLC35F1, SLC37A4, SLC38A3, SLC38A4, SLC38A8, SLC41A1, SLC45A1, SLC4A3, SLC5A7, SLC6A1, SLC6A11, SLC6A12, SLC6A16, SLC6A8, SLC8A1, SLCO5A1, SLIRP, SLMAP, SMAD6, SMARCD3, SMDT1, SMIM11, SMIM19, SMPX, SMTN, SMYD1, SMYD2, SNAP47, SNAP91, SNAPC5, SNF8, SNRNP35, SNRPA1, SNRPN, SNTA1, SNU13, SNX21, SNX22, SOCS7, SOD1, SORBS1, SORBS2, SORCS1, SOX10, SOX6, SOX9, SPA17, SPACA5, SPACA9, SPAG7, SPAG8, SPARCL1, SPATA20, SPATA24, SPATA25, SPCS1, SPDEF, SPEG, SPG7, SPOCK2, SPOCK3, SPRY2, SPRYD4, SPRYD7, SPTB, SPTBN1, SPTBN4, SQSTM1, SRCIN1, SRD5A2, SRD5A3, SRF, SRL, SRPK3, SSU72, ST3GAL3, ST6GALNAC2, ST6GALNAC5, ST8SIA5, STARD10, STARD3, STARD7, STAU2, STIMATE, STK11, STK33, STMN3, STN1, STOML2, STRADA, STRADB, STRC, STRIP2, STUB1, STX8, STXBP1, STXBP6, STYXL1, SUCLA2, SUCLG1, SUCLG2, SULT1C4, SULT4A1, SUN1, SUPV3L1, SURF1, SURF2, SV2A, SYBU, SYN1, SYN2, SYNC, SYNGR2, SYNJ2BP, SYNM, SYNPO2L, SYP, SYPL2, SYT13, SYT7, SYT9, TACC2, TAFA5, TANC1, TANGO2, TAPBPL, TARS2, TARS3, TATDN3, TBC1D17, TBC1D31, TBC1D7, TBC1D8, TBX20, TBX3, TBX5, TBX6, TCEA3, TCF15, TCIM, TCP11L2, TDRD1, TDRD12, TEAD2, TEF, TEK, TEKT1, TEKT3, TENM2, TENT5B, TESC, TFAP2A, TFB2M, TFDP2, TFEB, TGFBR3L, TGM5, THAP4, THEM4, THEM6, THRA, THRB, THRSP, THSD4, THTPA, TIFA, TIGD3, TIMM17B, TIMM21, TIMM23, TIMM44, TIMM50, TIMM8B, TIMM9, TIMMDC1, TIMP3, TIMP4, TLCD5, TLE2, TLL2, TLN2, TLR9, TM7SF2, TMC7, TMCC2, TMED4, TMEM126A, TMEM134, TMEM141, TMEM143, TMEM147, TMEM14C, TMEM150C, TMEM161A, TMEM178A, TMEM182, TMEM186, TMEM203, TMEM204, TMEM205, TMEM215, TMEM219, TMEM221, TMEM223, TMEM237, TMEM38A, TMEM53, TMEM54, TMEM59L, TMEM63C, TMEM69, TMEM71, TMEM74, TMEM74B, TMEM80, TMEM8B, TMLHE, TMOD1, TMPRSS2, TMTC1, TMX2, TNFRSF19, TNIK, TNK1, TNN, TNNC1, TNNI1, TNNT1, TNNT3, TNS1, TNXB, TOB1, TOM1L2, TOMM22, TOMM40L, TOMM7, TP53INP2, TP73, TPD52L1, TPI1, TPM1, TPPP, TPRG1, TRABD2A, TRABD2B, TRAK1, TRAP1, TRH, TRHDE, TRIM45, TRIM54, TRIM55, TRIM63, TRIM7, TRIML2, TRIP10, TRMT2B, TRMT9B, TRMU, TRPM4, TRPT1, TRUB2, TSC22D3, TSC22D4, TSPAN11, TSPAN12, TSPAN8, TSPAN9, TSPOAP1, TSPYL1, TSPYL4, TSR2, TST, TSTD2, TTBK1, TTC19, TTC7B, TTLL10, TTN, TTR, TTYH1, TTYH2, TUB, TUBA3E, TUBA4A, TUBA8, TUBG1, TUFM, TUSC2, TUT1, TXLNB, TXN2, TXNIP, TXNL4A, TXNRD2, UBAC1, UBALD1, UBB, UBC, UBE2B, UBE2D1, UBE2M, UBE2O, UBE2QL1, UBE3B, UBL5, UBL7, UBXN1, UBXN6, UFSP2, UGT8, ULK1, UNC13D, UNC45B, UNG, UNKL, UQCC1, UQCC2, UQCC5, UQCRC1, UQCRC2, UQCRQ, URGCP, UROS, USF2, USHBP1, USP11, USP13, USP2, USP28, USP4, UXT, VAMP2, VDAC1, VDAC2, VDAC3, VEGFA, VEGFB, VILL, VIPR2, VIT, VLDLR, VMA22, VMAC, VTN, VWA7, VWA8, VWC2, VXN, WARS2, WASHC1, WASHC3, WBP1, WBP2, WDR17, WDR25, WDR45, WDR62, WDR74, WDR77, WDTC1, WEE1, WFIKKN1, WFS1, WIF1, WLS, WNK2, WNK4, WNT10B, WNT11, WNT3, WNT9B, WTIP, XDH, XIRP1, XK, XKR4, XTBD1, YAE1, YBEY, YBX1, YBX3, YJU2B, YPEL1, YWHAE, ZBTB16, ZBTB4, ZBTB42, ZBTB43, ZBTB47, ZC2HC1C, ZC3HC1, ZCWPW1, ZDHHC1, ZER1, ZFP28, ZFPM2, ZHX2, ZMAT4, ZNF106, ZNF135, ZNF174, ZNF205, ZNF211, ZNF219, ZNF274, ZNF286A, ZNF32, ZNF331, ZNF346, ZNF358, ZNF517, ZNF536, ZNF541, ZNF544, ZNF560, ZNF592, ZNF594, ZNF599, ZNF629, ZNF672, ZNF747, ZNF76, ZNF771, ZNF772, ZNF774, ZNF784, ZNF835, ZNF853, ZNF875, ZNF883, ZNHIT1, ZNRF3, ZSCAN1, ZSCAN12, ZSCAN18, ZSCAN4, ZSWIM7
